Source: Rummagene, which extracts columns of genes from supplementary tables. Genes are given as human symbols even where the study used another organism, and not in the table's order.

Genes (14): XPC, ABCA1, CCNB1, E2F8, TMPO, ATAD2, RACGAP1, MSH2, FOXM1, RRM2, KIF2C, PTTG1, PLK1, ASPM
Column: pone.0249424.s006.xls-Sheet_1-Gene
Caption: (binomial test p < 0.05), most of them were involved in cancer-related cellular processes (**S5 Table**)  Genes overrepresented in prognostic signatures.(XLS)  Click here for additional data file

Genes (8): CCNB1, RRM2, FOXM1, RACGAP1, KIF2C, ATAD2, PLK1, E2F1
Column: pone.0249424.s007.xls-Sheet1-Gene
Caption: All seven E2F1 target genes identified above were also up-regulated in the recurrence group (**S6 Table**)  Differential expression analysis of E2F1 and its target genes.(XLS)  Click here for additional data file

Genes (13): SP1, TWIST1, SPI1, EGR1, NFKB1, ETS1, SP3, E2F1, ZEB2, CIITA, STAT1, CREB1, IRF1
Column: pone.0249424.s002.xls-Sheet_1-Gene
Caption: in-degree passed this threshold while there were 13 TFs with such a high out-degree (**S1 Table**)  Network genes with the highest out-degrees.(XLS)  Click here for additional data file

Paper: PMC8046230
